Paper: PMC9569928
Source: Rummagene, which extracts columns of genes from supplementary tables. Genes are given as human symbols even where the study used another organism, and not in the table's order.

Column: ijms-23-11891.nxml--Symbol
Caption: (Chr 1:1566582C:T), NES (Chr1:1566698A:G,1566705T:C, 1566707T:C) may be involved in the clinical penetrance of LHON (**Table 5**)  The genome wide association study (GWAS) analysis of the proband and control groupsADGRG5POLE4ERMAPPIGRCDC42BPBPROK1BCANNES
Genes (8): ADGRG5 BCAN CDC42BPB ERMAP NES PIGR POLE4 PROK1

Column: ijms-23-11891.nxml--Gene_Symbol
Genes (5): ACACB ME3 METAP1D NIPSNAP3B NSUN4
